Gene lists read by software from the paper's tables and supplementary files (Rummagene). Names were converted to human gene symbols, whatever the organism studied; row order is not kept.

Genes (500): A2M, ABRACL, ACO2, ACP1, ACTG1, ACTN1, ADAMDEC1, AKR1A1, ALAS1, ALDH1A1, ALDH2, ANAPC11, ANXA11, ANXA2, ANXA5, ANXA7, AP2S1, APRT, ARF1, ARHGDIB, ARL2, ARPC1B, ARPC4, ASAH1, ATF6, ATOX1, ATP5F1A, ATP5F1B, ATP5F1C, ATP5MC2, ATP5MC3, ATP5ME, ATP5PD, ATP5PO, ATP6AP1, ATP6AP2, ATP6V0B, ATP6V0D1, ATP6V0E1, ATP6V1A, ATP6V1B2, ATP6V1E1, ATP6V1F, ATP6V1G1, AURKAIP1, B2M, BAG1, BCAP31, BLCAP, BLVRA, BRI3, BTF3, BUD23, C5AR1, CALM1, CALM3, CALR, CANX, CAPG, CAPN1, CAPZB, CAST, CBR1, CCDC124, CCDC32, CCPG1, CCR1, CD37, CD40, CD53, CD58, CD59, CD63, CD68, CD99, CEBPA, CEBPB, CFL1, CFLAR, CHCHD6, CIAO2B, CIRSR, CISD2, CLEC2B, CLEC4E, CLIC1, CLTA, CLTC, CMTM7, COMT, COPB1, COPRS, COPZ1, CORO1B, CORO1C, COX4I1, COX5A, COX5B, COX6B1, COX6C, COX7C, COX8A, COXFA4, CREG1, CSTB, CTSB, CTSD, CTSH, CTSS, CTSZ, CXCL16, CYB5R4, CYBA, CYBB, CYC1, CYP27A1, DBI, DDX5, DHRS7, DNAJA1, DNAJB6, DNAJC3, DNAJC7, DNPH1, DPM2, DPP7, DPY30, DYNLL1, DYNLRB1, DYNLT1, ECHS1, EEF1A1, EIF3G, EIF3I, ELF1, ELOB, ELOC, ENO1, EPHX1, ESD, EVI2B, FAM50A, FARSA, FAS, FCER1G, FERMT3, FIS1, FKBP5, FLNA, FMNL2, FTH1, FTL, FXYD5, FXYD6, G3BP1, G6PD, GABARAP, GABARAPL2, GHITM, GLOD4, GM2A, GNAS, GNB1, GNG5, GORASP2, GPNMB, GPX4, GRAMD1A, GRINA, GRN, GSN, GSTO1, GTF2H5, GUCD1, GYG1, HERPUD1, HEXA, HEXB, HIGD2A, HINT1, HLA-A, HLA-C, HLA-DMB, HLA-E, HLA-F, HMGN3, HMOX1, HNMT, HPCAL1, HSBP1, HSD17B4, HSP90AB1, HSPA5, HSPA8, HSPA9, HSPB1, HSPE1, HTRA2, HYAL2, IFI16, IFNGR2, IGSF6, IMP3, ITGB2, ITM2B, JPT1, KCNMA1, KIF5B, KRTCAP2, LAMP2, LAMTOR1, LAPTM4A, LEPROT, LEPROTL1, LGALS3, LGALS3BP, LGALS9, LILRB4, LIMK1, LITAF, LMAN2, LPCAT3, LRP10, LRRC61, LSM1, LSM8, LY96, M6PR, MACROH2A1, MDH1, MESD, METTL1, MGAT1, MGAT2, MGST3, MICAL1, MICOS10, MIMS2, MKNK1, MMP14, MMP9, MPP1, MPZL1, MRPS14, MRPS15, MRPS18C, MRPS21, MRPS23, MT-ATP6, MT-CO1, MT-CO2, MT-CO3, MT-CYB, MT-ND1, MT-ND2, MT-ND4, MT-ND5, MTCH1, MVP, MX1, MYL12A, MYL12B, MYL6, NAA38, NAGK, NANS, NAPA, NBN, NCBP2, NCK1, NCSTN, NDUFA1, NDUFA11, NDUFA13, NDUFA3, NDUFB1, NDUFB11, NDUFB2, NDUFB8, NDUFB9, NDUFC2, NDUFS6, NDUFV2, NEU1, NFE2L2, NFKBIE, NIP7, NOP10, NPC2, NPL, NR1H3, NRROS, NSMCE2, NTAN1, OAZ1, OAZ2, OPTN, ORMDL2, OST4, OSTF1, OTOA, PAIP1, PARP12, PBDC1, PCGF5, PDCL, PDXK, PEBP1, PEPD, PFN1, PGD, PIN4, PKM, PLAU, PLAUR, PLEK, PLEKHB2, POLR2E, POLR3K, PPCS, PPDPF, PPHLN1, PPIB, PPP1R7, PRDX1, PRDX6, PRPF40A, PRR13, PRRC2C, PSAP, PSMA3, PSMA7, PSMB1, PSMB3, PSMB5, PSMC1, PSMD8, PTGDS, PTPA, PTPN6, PTRHD1, RAB10, RAB18, RAB1A, RAB20, RAB4A, RAB5IF, RAB7A, RAC1, RACK1, RAD23A, RALY, RAN, RAP1B, RASSF4, RBM42, RBX1, REEP5, RENBP, RER1, REX1BD, RGS10, RHBDF2, RHEB, RHOG, RILP, RNH1, ROMO1, RPL13A, RPL14, RPL15, RPL28, RPL30, RPL36AL, RPN1, RPS19BP1, RPS25, RPS28, RPS7, RTF2, RTRAF, S100A11, SAP18, SCARB2, SCPEP1, SDC4, SDCBP, SDHD, SEC11A, SEC22B, SELENOH, SELENOK, SELENOT, SEPHS2, SERF2, SERPINB6, SERPINF1, SERPING1, SF3B5, SFT2D1, SH3BGRL3, SKP1, SLAMF8, SLC1A3, SLC29A3, SLC31A2, SLC52A2, SLU7, SNAP23, SNRPB2, SOCS3, SOD1, SP100, SPAG7, SPARC, SPCS2, SPPL2A, SQSTM1, SREBF1, SRGN, SRP14, SRP19, SRP54, SRSF9, SSR2, ST13, STAT1, STIP1, STMP1, STOM, STXBP2, SUB1, SYF2, SZRD1, TAF9, TALDO1, TAP1, TENT2, TERF2IP, TEX264, TFEC, THOC7, TIMM8B, TKT, TMBIM1, TMBIM6, TMED10, TMED9, TMEM163, TMEM176A, TMEM176B, TMEM50A, TMEM59, TMEM87B, TMSB10, TNFRSF1A, TNFRSF4, TNIP2, TOMM22, TOMM7, TOR3A, TPT1, TRAM1, TRAPPC2L, TRAPPC3, TRIR, TRMT112, TSPO, TSR2, TUBA1B, TWF2, TXN, TXNL1, UBA52, UBB, UBC, UBE2E1, UBE2I, UBE2L3, UBL5, UQCC5, UQCR10, UQCR11, UQCRFS1, UROD, UTP18, VAMP8, VCF1, VDAC2, VDAC3, VIM, VMP1, VNN1, VOPP1, WDR1, WDR81, YIPF3, YTHDF2, ZDHHC12, ZFAND6
Column: 12967_2024_5002_MOESM2_ESM.xlsx-LGALS9_cor_data_sig-Table_S2_The_co-expressed_genes_n_500_with_LGALS9_in_macrophage_in_DLBCL_detected_by_scRNA-seq

Genes (500): A2M, ABRACL, ACO2, ACP1, ACTG1, ACTN1, ADAMDEC1, AKR1A1, ALAS1, ALDH1A1, ALDH2, ANAPC11, ANXA11, ANXA2, ANXA5, ANXA7, AP2S1, APRT, ARF1, ARHGDIB, ARL2, ARPC1B, ARPC4, ASAH1, ATF6, ATOX1, ATP5F1A, ATP5F1B, ATP5F1C, ATP5MC2, ATP5MC3, ATP5ME, ATP5PD, ATP5PO, ATP6AP1, ATP6AP2, ATP6V0B, ATP6V0D1, ATP6V0E1, ATP6V1A, ATP6V1B2, ATP6V1E1, ATP6V1F, ATP6V1G1, AURKAIP1, B2M, BAG1, BCAP31, BLCAP, BLVRA, BRI3, BTF3, BUD23, C5AR1, CALM1, CALM3, CALR, CANX, CAPG, CAPN1, CAPZB, CAST, CBR1, CCDC124, CCDC32, CCPG1, CCR1, CD37, CD40, CD53, CD58, CD59, CD63, CD68, CD99, CEBPA, CEBPB, CFL1, CFLAR, CHCHD6, CIAO2B, CIRSR, CISD2, CLEC2B, CLEC4E, CLIC1, CLTA, CLTC, CMTM7, COMT, COPB1, COPRS, COPZ1, CORO1B, CORO1C, COX4I1, COX5A, COX5B, COX6B1, COX6C, COX7C, COX8A, COXFA4, CREG1, CSTB, CTSB, CTSD, CTSH, CTSS, CTSZ, CXCL16, CYB5R4, CYBA, CYBB, CYC1, CYP27A1, DBI, DDX5, DHRS7, DNAJA1, DNAJB6, DNAJC3, DNAJC7, DNPH1, DPM2, DPP7, DPY30, DYNLL1, DYNLRB1, DYNLT1, ECHS1, EEF1A1, EIF3G, EIF3I, ELF1, ELOB, ELOC, ENO1, EPHX1, ESD, EVI2B, FAM50A, FARSA, FAS, FCER1G, FERMT3, FIS1, FKBP5, FLNA, FMNL2, FTH1, FTL, FXYD5, FXYD6, G3BP1, G6PD, GABARAP, GABARAPL2, GHITM, GLOD4, GM2A, GNAS, GNB1, GNG5, GORASP2, GPNMB, GPX4, GRAMD1A, GRINA, GRN, GSN, GSTO1, GTF2H5, GUCD1, GYG1, HERPUD1, HEXA, HEXB, HIGD2A, HINT1, HLA-A, HLA-C, HLA-DMB, HLA-E, HLA-F, HMGN3, HMOX1, HNMT, HPCAL1, HSBP1, HSD17B4, HSP90AB1, HSPA5, HSPA8, HSPA9, HSPB1, HSPE1, HTRA2, HYAL2, IFI16, IFNGR2, IGSF6, IMP3, ITGB2, ITM2B, JPT1, KCNMA1, KIF5B, KRTCAP2, LAMP2, LAMTOR1, LAPTM4A, LEPROT, LEPROTL1, LGALS3, LGALS3BP, LILRB4, LIMK1, LITAF, LMAN2, LPCAT3, LRP10, LRRC61, LSM1, LSM8, LY96, M6PR, MACROH2A1, MDH1, MESD, METTL1, MGAT1, MGAT2, MGST3, MICAL1, MICOS10, MIMS2, MKNK1, MMP14, MMP9, MPP1, MPZL1, MRPS14, MRPS15, MRPS18C, MRPS21, MRPS23, MT-ATP6, MT-CO1, MT-CO2, MT-CO3, MT-CYB, MT-ND1, MT-ND2, MT-ND4, MT-ND5, MTCH1, MVP, MX1, MYL12A, MYL12B, MYL6, NAA38, NAGK, NANS, NAPA, NBN, NCBP2, NCK1, NCSTN, NDUFA1, NDUFA11, NDUFA13, NDUFA3, NDUFB1, NDUFB11, NDUFB2, NDUFB8, NDUFB9, NDUFC2, NDUFS6, NDUFV2, NEU1, NFE2L2, NFKBIE, NIP7, NOP10, NPC2, NPL, NR1H3, NRROS, NSMCE2, NTAN1, OAZ1, OAZ2, OPTN, ORMDL2, OST4, OSTF1, OTOA, PAIP1, PARP12, PBDC1, PCGF5, PDCL, PDXK, PEBP1, PEPD, PFN1, PGD, PIN4, PKM, PLAU, PLAUR, PLEK, PLEKHB2, POLR2E, POLR3K, PPCS, PPDPF, PPHLN1, PPIB, PPP1R7, PRDX1, PRDX6, PRPF40A, PRR13, PRRC2C, PSAP, PSMA3, PSMA7, PSMB1, PSMB3, PSMB5, PSMC1, PSMD8, PTGDS, PTPA, PTPN6, PTRHD1, RAB10, RAB18, RAB1A, RAB20, RAB4A, RAB5IF, RAB7A, RAC1, RACK1, RAD23A, RALY, RAN, RAP1B, RASSF4, RBM42, RBX1, REEP5, RENBP, RER1, REX1BD, RGS10, RHBDF2, RHEB, RHOG, RILP, RNH1, ROMO1, RPL13A, RPL14, RPL15, RPL28, RPL30, RPL36AL, RPN1, RPS19BP1, RPS25, RPS28, RPS7, RTF2, RTRAF, S100A11, SAP18, SCARB2, SCPEP1, SDC4, SDCBP, SDHD, SEC11A, SEC22B, SELENOH, SELENOK, SELENOT, SEPHS2, SERF2, SERPINB6, SERPINF1, SERPING1, SF3B5, SFT2D1, SH3BGRL3, SKP1, SLAMF8, SLC1A3, SLC29A3, SLC31A2, SLC52A2, SLU7, SNAP23, SNRPB2, SOCS3, SOD1, SP100, SPAG7, SPARC, SPCS2, SPPL2A, SQSTM1, SREBF1, SRGN, SRP14, SRP19, SRP54, SRSF9, SSR2, ST13, STAT1, STIP1, STMP1, STOM, STXBP2, SUB1, SYF2, SZRD1, TAF9, TALDO1, TAP1, TENT2, TERF2IP, TEX264, TFEC, THOC7, TIMM8B, TKT, TMBIM1, TMBIM6, TMED10, TMED9, TMEM163, TMEM176A, TMEM176B, TMEM50A, TMEM59, TMEM87B, TMSB10, TNFRSF1A, TNFRSF4, TNIP2, TOMM22, TOMM7, TOR3A, TPT1, TRAM1, TRAPPC2L, TRAPPC3, TRIR, TRMT112, TSPO, TSR2, TUBA1B, TWF2, TXN, TXNL1, UBA52, UBB, UBC, UBE2E1, UBE2I, UBE2L3, UBL5, UQCC5, UQCR10, UQCR11, UQCRFS1, UROD, UTP18, VAMP8, VCF1, VDAC2, VDAC3, VIM, VMP1, VNN1, VOPP1, WDR1, WDR81, XPNPEP1, YIPF3, YTHDF2, ZDHHC12, ZFAND6
Column: 12967_2024_5002_MOESM2_ESM.xlsx-Sheet1-Unnamed_1

Paper: PMC10874540
